Paper: PMC11914264
Gene lists read by software from the paper's tables and supplementary files (Rummagene). Names were converted to human gene symbols, whatever the organism studied; row order is not kept.

Column: 41598_2025_91791_MOESM1_ESM.pdf-1-Unnamed_0; 41598_2025_91791_MOESM1_ESM.pdf-2-Unnamed_0; 41598_2025_91791_MOESM1_ESM.pdf-3-Unnamed_0
Genes (59): AKT1, AXL, BAX, BRCA1, CCNB1, CCNB2, CCNE2, CDC20, CDH11, CDK1, CDK2, CDK4, CDKN2A, CDKN3, CIITA, CKS2, CPM, DDIT3, DYRK2, ERBB3, ERCC1, ERCC2, ERCC5, FGFR1, FOXD1, GLI1, HMGA2, IGF1R, IGF2, JUN, KIT, KLF6, LAMA4, MAD2L1, MAP3K12, MDM2, MELK, MET, MKI67, MMP2, MMP9, MYC, NCAPG, PSMD10, PTEN, RACGAP1, RRM2, STAT6, TCF3, TOP2A, TP53, TRO, TSPAN31, TYMS, UAP1, UBE2C, WIF1, YEATS4, ZIC1

Column: 41598_2025_91791_MOESM1_ESM.pdf-4-Unnamed_0
Genes (58): AKT1, AXL, BAX, BRCA1, CCNB1, CCNB2, CCNE2, CDC20, CDH11, CDK1, CDK2, CDK4, CDKN2A, CDKN3, CIITA, CKS2, CPM, DDIT3, DYRK2, ERBB3, ERCC1, ERCC2, ERCC5, FGFR1, FOXD1, GLI1, HMGA2, IGF1R, IGF2, JUN, KIT, KLF6, LAMA4, MAD2L1, MAP3K12, MDM2, MELK, MET, MKI67, MMP2, MMP9, MYC, NCAPG, PSMD10, PTEN, RACGAP1, RRM2, STAT6, TCF3, TOP2A, TP53, TRO, TSPAN31, TYMS, UAP1, UBE2C, WIF1, YEATS4
